Paper: PMC4480347
Gene lists read by software from the paper's tables and supplementary files (Rummagene). Names were converted to human gene symbols, whatever the organism studied; row order is not kept.

Column: 40635_2015_Article_52.nxml--Gene_name
Caption: were unchanged (Fig. 3a). The autophagy PCR array revealed that from a total of 8**4**  Change in expression of epigenetically-related genes in critically ill patient osteoclastsPRMT8PRMT6HDAC7KDM5CHDAC11HDAC10DNMT3AKDM6BMLLDNMT3BUSP21RPS6KA5SETD6SUV39H1PRMT1WHSC1DOT1LAURKBDZIP3HDAC1KDM4AKAT2A
Genes (8): ATG3, ATG7, RUNX2, SQSTM1, TNFRSF11B, TNFSF11, TRAF6, TYROBP

Column: 40635_2015_Article_52.nxml--Gene_Name
Genes (22): AURKB, DNMT3A, DNMT3B, DOT1L, DZIP3, HDAC1, HDAC10, HDAC11, HDAC7, KAT2A, KDM4A, KDM5C, KDM6B, KMT2A, NSD2, PRMT1, PRMT6, PRMT8, RPS6KA5, SETD6, SUV39H1, USP21
